Source: Rummagene, which extracts columns of genes from supplementary tables. Genes are given as human symbols even where the study used another organism, and not in the table's order.

Genes (10): ATXN2, DHX9, EGFR, KRAS, MYOF, PTPN13, RPS6KB2, SP1, SPTAN1, TP53
Column: 1755-8794-7-32.nxml--Gene
Caption: mutations between DNA and mRNA, which varied from tumor to tumor and accounted for 0-**2**  Recurrent mutations detected in both exome- and RNA-seqEGFRKRASTP53RPS6KB2PTPN13SP1SPTAN1MYOFATXN2DHX9

Genes (261): ABCB10, ABCD3, ABHD4, ACAD9, ACAT2, ADCY7, ADGRF5, ADGRG6, ALMS1, ALOX5, ANPEP, APBB1, ARFIP2, ARID4B, ARL6IP4, ASNS, ASXL2, ATP5F1C, ATXN2, AVIL, B3GNT7, BACH1, BCAP29, BICD2, BRAF, C4BPA, CADM1, CCDC28B, CCDC50, CD163L1, CDK13, CDK5RAP3, CEP192, CFAP300, CHAC1, CHCHD4, CHD4, CHML, CHRM3, CLIC2, CLIC4, CMAS, CNDP2, COBL, COQ6, CSE1L, CTNNB1, CUL1, CUX1, DARS2, DDX23, DDX47, DGCR8, DHRSX, DHX9, DNAH11, DNAJB5, DOCK4, DPP9, DSCC1, DUOXA1, DUSP16, DUSP7, DYNC2I1, DYNC2LI1, EFS, EGFR, EPHB2, ERGIC2, ERN1, FAM221A, FARP1, FASTK, FAT4, FBXW7, FDPS, FGD6, FKBP9, FNTA, FOXK2, GABARAP, GALNT18, GAPVD1, GEMIN5, GGH, GNE, GNL3, GOLGA4, GON4L, GOT2, GRAMD2A, GRHL1, GRK6, GSN, GTF2IRD1, GTF3C1, HDAC10, HEATR3, HECTD1, HSPA13, IDS, INVS, IP6K2, ITIH5, ITSN2, JAK1, JMY, KMT2C, KPNB1, KRAS, LAMB1, LARP4B, LARS2, LDHA, LITAF, LNPEP, LRCH1, LRP1, LRRC59, LRRFIP1, LSS, LTV1, MAP2K7, MBOAT7, MCM3AP, MED12, MFN1, MGA, MIGA1, MKKS, MORF4L1, MOSPD2, MSL2, MSRB2, MTERF3, MTRF1L, MTX2, MYH9, MYOF, MYRF, NAA35, NDUFAF2, NDUFS1, NEDD4L, NEK4, NENF, NEURL4, NF1, NFAT5, NHSL3, NIFK, NINJ1, NLRP1, NRDC, NSD3, NUMA1, NUP98, NYNRIN, PAPPA, PATZ1, PCMTD1, PDCD11, PGM2, PGM5, PHF14, PIGC, PKDCC, PLEKHA5, PLEKHA7, PLRG1, PML, POLR1D, POLR3A, PPAN-P2RY11, PPIL2, PPP2R1A, PPRC1, PRKD3, PRP4K, PRPF40A, PSMA5, PSMD1, PTPN13, PUM1, RAI14, RALGAPA2, RANBP2, RASA3, RASAL2, RFC1, RNF10, RNF144A, RNF168, RNF43, RPS6KB2, RRAS2, RREB1, RSPH4A, RXYLT1, SASH1, SETDB1, SF3B1, SH3BP5, SKIC3, SLC12A4, SLC19A1, SLC25A12, SLC44A2, SLMAP, SMARCA4, SP1, SPTAN1, SSBP2, STK17B, STOML1, SUOX, SUPT6H, SYDE2, TACC1, TCERG1, TECPR2, TENT4B, TFCP2, THEMIS2, THNSL2, TIGD5, TIPARP, TMEM101, TMEM161A, TMEM43, TNKS2, TNS1, TNS3, TP53, TRAFD1, TRIM2, TRIM25, TRMT1, TTLL5, TUBA1A, TXNDC11, UBE3A, UBR5, UBR7, UCP2, UPF2, USP43, USP48, VPS13B, VPS50, WASF2, WDR13, YIPF3, YIPF5, ZBTB11, ZBTB18, ZDHHC1, ZNF217, ZNF320, ZNF768, ZWILCH
Column: 1755-8794-7-32-S4.xls-Sheet1-Unnamed_2
Caption: involved 262 genes and most were nonsynonymous, with the top mutated genes as EGFR (**4**)  Additional file 4Overlap mutations between DNA and mRNA. The full list of overlap mutations between DNA and mRNA  Click here for file

Paper: PMC4060138
